Paper: PMC11570974
Gene lists read by software from the paper's tables and supplementary files (Rummagene). Names were converted to human gene symbols, whatever the organism studied; row order is not kept.

Column: mmc1.docx-0-Marker
Genes (12): CD4, FUT4, MSR1, NCAM1, PECAM1, ENTPD1, CD38, CD14, ITGAE, CD68, CD163, B3GAT1
